Source: Rummagene, which extracts columns of genes from supplementary tables. Genes are given as human symbols even where the study used another organism, and not in the table's order.

Genes (41): SIRT1, HDAC6, PAG1, HDAC10, SIRT6, SRC, KAT7, HDAC5, KYAT3, GTF3C4, GOT2, HDAC4, HDAC3, HDAC7, BRD4, HDAC8, HDAC2, PBRM1, AADAT, SIRT5, SIRT2, KAT5, HDAC9, KAT14, SIRT7, KAT2B, HDAC11, NCOA3, HAT1, SIRT4, KAT8, EP300, ELP3, ACAT1, HDAC1, KAT6B, EIF6, SIRT3, BRD3, FGR, KAT6A
Column: Table1.xlsx-Supplementary_Table_S3-Supplementary_Table_S3_20_Types_of_Post-Translational_Modification_Gene_Sets

Genes (6): CPT1A, SIRT7, PAG1, SIRT5, EP300, KAT2A
Column: Table1.xlsx-Supplementary_Table_S3-Unnamed_1

Genes (7): PAG1, SIRT3, SIRT2, KAT8, EP300, SIRT1, KAT2A
Column: Table1.xlsx-Supplementary_Table_S3-Unnamed_3

Genes (5): SIRT3, HDAC1, PAG1, EP300, HDAC2
Column: Table1.xlsx-Supplementary_Table_S3-Unnamed_4

Genes (26): ZDHHC20, ZDHHC5, ZDHHC6, ZDHHC17, ZDHHC1, ABHD17C, ZDHHC13, ZDHHC2, PPT1, ZDHHC18, ZDHHC23, ZDHHC14, ABHD17A, ZDHHC4, ZDHHC8, ZDHHC9, ZDHHC19, ZDHHC21, ZDHHC22, ZDHHC11, ZDHHC3, ZDHHC12, ZDHHC16, ZDHHC7, ZDHHC15, ABHD17B
Column: Table1.xlsx-Supplementary_Table_S3-Unnamed_6

Genes (5): ARF1, ARF6, SIRT6, NMT1, NMT2
Column: Table1.xlsx-Supplementary_Table_S3-Unnamed_7

Genes (16): UBE2I, SENP1, RANBP2, SENP6, SENP5, ZNF451, CBX4, SENP7, SENP2, PIAS1, SENP3, UBA2, PIAS2, SAE1, PIAS4, PIAS3
Column: Table1.xlsx-Supplementary_Table_S3-Unnamed_9

Genes (21): CUL5, CUL1, DCUN1D4, DCUN1D1, UBE2F, CUL3, COPS6, CUL4B, DCUN1D5, DCUN1D2, UBA3, DCUN1D3, NEDD8, SENP8, UBE2M, RBX1, CUL7, NAE1, CUL4A, COPS5, CUL2
Column: Table1.xlsx-Supplementary_Table_S3-Unnamed_10

Genes (8): UBE2L6, TRIM38, TRIM21, HERC6, UBA7, USP18, HERC5, TRIM25
Column: Table1.xlsx-Supplementary_Table_S3-Unnamed_11

Genes (11): ATG3, ATG12, GABARAP, MAP1LC3A, ATG5, GABARAPL2, GABARAPL1, MAP1LC3B, ATG16L1, ATG7, MAP1LC3C
Column: Table1.xlsx-Supplementary_Table_S3-Unnamed_12

Genes (5): UFC1, UBA5, UFSP2, UFSP1, UFL1
Column: Table1.xlsx-Supplementary_Table_S3-Unnamed_14

Genes (50): SUV39H2, KMT2D, SETD1B, SETD1A, KDM6A, SMYD5, EHMT1, KDM4A, KDM4D, KMT2B, PRMT7, SUV39H1, PRMT1, SMYD4, KDM5A, SETMAR, KDM4B, KDM3A, PRDM9, KDM2A, KDM1A, SMYD2, NSD2, PHF8, DOT1L, KDM3B, KMT2A, KDM4C, KDM2B, KDM6B, KDM5C, SETDB2, PRMT8, NSD3, PRMT3, SETD2, SMYD3, PRMT9, KDM5B, PRMT6, SETDB1, NSD1, KMT2C, EHMT2, KDM1B, PRMT2, CARM1, PRMT5, KDM7A, KDM5D
Column: Table1.xlsx-Supplementary_Table_S3-Unnamed_15

Genes (53): GALNT17, STT3A, B3GNT8, STT3B, B3GNT7, PDCD11, GALNT2, GALNT6, B3GNT3, ALG1, B4GALT3, GALNT18, ALG6, DPM2, DPAGT1, ALG2, GALNT4, B4GALT5, GALNT15, GALNT8, DPM3, GALNT10, GALNT13, GALNT7, GALNT14, B4GALT6, B3GNT2, GALNT3, OSTC, B3GNT6, ALG9, ALG8, MGAT1, GALNT5, MGAT5, B3GNT4, GALNT16, B4GALT7, B3GNT9, ALG5, MGAT3, GALNT9, ALG12, GALNT12, DPM1, B4GALT2, B4GALT4, ALG3, GALNT1, GALNT11, B4GALT1, B3GNT5, MGAT2
Column: Table1.xlsx-Supplementary_Table_S3-Unnamed_16

Genes (7): CASP3, GSTP1, ADH5, GAPDH, PDIA3, TXNRD1, TXN
Column: Table1.xlsx-Supplementary_Table_S3-Unnamed_17

Genes (33): PTPN11, PDGFRB, AKT3, JAK1, JAK3, JAK2, MAP2K1, CAMK2G, PTPRC, PRKACG, SRC, DUSP1, PPP1CC, DUSP2, CAMK2B, AKT2, PRKACA, EGFR, CAMK2A, TYK2, MAPK1, MAP2K2, CAMK2D, PPP1CB, ABL1, PPP2CB, PPP1CA, PRKACB, MAPK3, DUSP3, PTPN1, AKT1, PPP2CA
Column: Table1.xlsx-Supplementary_Table_S3-Unnamed_18

Genes (126): CYLD, JOSD1, USP17L30, USP27X, RPS27A, USP32, STAMBPL1, USP40, OTUB2, USP19, USP44, USP17L1, USP2, NLRP3, USP28, ZC3H12A, USP30, UCHL5, USP21, USP26, OTUB1, USP17L11, USP46, ADRM1, USP37, USP17L27, USP17L20, TRAF2, USP16, USP17L12, BABAM2, OTUD3, USP5, USP15, OTUD6A, HIF1A, USP3, JOSD2, USP17L5, WDR20, USP17L29, USP31, STAMBP, SPATA2, ATXN7L3, USP17L10, USP38, USP42, MINDY1, USP47, USP8, USP29, ZRANB1, USP17L4, USP17L15, USP17L22, BRCC3, USP45, USP17L3, USP13, USP6, USP17L18, USP17L13, USP48, MDM2, USP9Y, MYC, USP17L26, USP17L25, TRAF3, BAP1, OTUD1, USP24, USP1, USP14, USP9X, USP17L19, WDR48, USP17L17, USP4, OTUD7A, ENY2, VCPIP1, TNFAIP3, TRAF6, USP7, ABRAXAS2, USP51, USP18, TP53, YOD1, USP17L8, MINDY2, USP10, UCHL1, OTUD4, BABAM1, PSMD14, USP25, OTULIN, OTUD6B, ATXN3, USP22, USP49, USP17L28, RIPK1, OTUD5, OTUD7B, USP33, UCHL3, UBC, MAP3K7, USP36, EIF3F, USP17L24, USP11, IKBKG, USP12, MYSM1, USP20, USP34, USP35, USP17L21, ATXN3L, USP39, USP17L2
Column: Table1.xlsx-Supplementary_Table_S3-Unnamed_19

Paper: PMC13785285
